Paper: PMC7225226
Source: Rummagene, which extracts columns of genes from supplementary tables. Genes are given as human symbols even where the study used another organism, and not in the table's order.

Column: 13550_2020_630_MOESM1_ESM.docx-0-Hs1a_selectivity_for_Nav_channels_stably_expressed_on_the_membranes_of_HEK293_cells_1
Caption: Hs**1**  Additional file 1. Fluorescence labeling of a NaV1.7-targeted peptide for near-infrared nerve visualization
Genes (7): SCN1A, SCN2A, SCN3A, SCN4A, SCN5A, SCN8A, SCN9A
